Paper: PMC11740884
Gene lists read by software from the paper's tables and supplementary files (Rummagene). Names were converted to human gene symbols, whatever the organism studied; row order is not kept.

Column: JCMM-29-e70367.nxml-TABLE_3-Gene_symbol
Genes (11): AURKB, BRCA1, CDKN2A, DDX3X, DDX5, DDX6, FOXM1, GSK3B, JUN, MAPK14, MYC
